Source: Rummagene, which extracts columns of genes from supplementary tables. Genes are given as human symbols even where the study used another organism, and not in the table's order.

Genes (47): AP2A2, AGAP3, TPCN2, SLC7A5, ESRRB, CAPN5, TBC1D22B, IFT122, NUP93, ASB13, TXNL4B, MBD1, POLR3D, ENOX2, GBA2, MRPL40, KCND3, UBXN11, ECE1, LPCAT4, SLF1, MED15, MACROH2A1, MED29, NPAS2, MASP1, PLCXD2, SMARCA4, MAGI1, IL20RB, HOXA5, HPDL, JUN, EPHA2, KANK2, YBX1, SPSB3, ANAPC2, OTUD7B, SNED1, CEL, KIF26B, ABL1, DNPEP, KCNG1, PABPN1, SERPINH1
Column: cddis2013211x6.pdf-136-A_24_P578641
Caption: Click here for additional data file

Genes (43): OR5T2, RAC2, SEC23IP, SUFU, VPS26B, TWF2, HOXA10, SH3BP2, PHF2, BANK1, GNG4, HNRNPH1, ITPKC, KAT2B, UCK2, VEGFB, MX2, BEST1, AKT2, PRX, TRIM27, GMDS, ABCA1, GNB2, EIF2B2, SMARCA2, C1orf53, ZNF324, TMEM65, ABHD3, BMAL2, SIRT1, MSRB3, RHOJ, MUC5AC, OR12D3, FBXO8, CHD8, NDST1, PRPF40A, PI4KB, INF2, CRAT
Column: cddis2013211x6.pdf-137-TREML1
Caption: Click here for additional data file

Genes (40): AHNAK, CCNG2, CHTOP, MAPRE3, SPEF1, FKBP15, USP42, DALRD3, IER5L, MNS1, MITF, KCTD4, ARF1, MDK, ZNF626, BAX, TYW2, CIZ1, MXRA8, CYP27B1, ZNF442, ZNF768, ESCO1, SRI, FIBP, STARD3, VGLL4, C3orf62, PLA2G6, TRIM46, DYNC1LI2, RPS15A, RPL11, DRAM2, SETD5, TTC28, AFF4, NPTN, CREBBP, PTGIS
Column: cddis2013211x6.pdf-138-RABAC1
Caption: Click here for additional data file

Genes (43): HSPBP1, JPH2, ZNF33A, RALA, CSNK1A1, TTYH3, NRP2, SENP6, ZNF500, EHBP1, PLP2, DPEP3, B4GALT1, CNEP1R1, FUOM, CCNYL1, GGA2, UBAP2, DTNBP1, INKA1, NBN, CLCN5, SLC6A8, PXYLP1, FOXH1, RPL17, RNF145, SEMA4F, LSM10, PIR, TOP1, NUS1, INTS6, LLPH, ST3GAL1, ANXA10, GPAT3, WAC, NPR2, PRR3, PDE1B, UBE2D3, TMCO1
Column: cddis2013211x6.pdf-139-LOC286161
Caption: Click here for additional data file

Genes (44): DYNC1LI1, ID4, PCSK1N, CDK11A, NECTIN3, EDEM2, MORC3, ZBTB9, ZNF276, ITPA, SUGP2, IL1R1, GMPPA, SUSD3, ZNF675, USP25, C19orf33, ZNF277, PTMA, THBS1, IDE, TBC1D4, CS, TUBGCP6, SAC3D1, PCM1, CLDN7, SDHAF3, IBTK, RAP2A, EHD3, EHMT1, TMEM17, LTBP2, CAAP1, PPM1A, LTA, POP1, MXD3, KRT85, AP3B1, VWA7, RERE, TGS1
Column: cddis2013211x6.pdf-140-GHR
Caption: Click here for additional data file

Genes (38): TMEM140, GBP6, PHF2, CANX, CCDC6, RNF2, ARMC8, PHYH, SIAE, SAMD10, TMEM45A, MED13L, NCEH1, KATNAL2, NKG7, MLF1, ADA2, LDAF1, PPM1B, PPM1F, AGTPBP1, RPL3, ZNF562, OR10H1, KCNJ12, ZNF253, MED12, TMEM138, TNFRSF11B, HYCC2, AGRP, USP14, TBC1D16, PPP1R11, DNAJC8, HTR7, DCUN1D2, SNAP23
Column: cddis2013211x6.pdf-141-SMARCA5
Caption: Click here for additional data file

Genes (41): TRIM45, IFT54, CLINT1, TMX4, RNASE4, PTCD1, SEC62, PABPN1, ERGIC1, HNRNPU, TMEM230, ZMYM6, SSR2, SLC35F6, UBA5, ATG4C, DAAM1, OSGIN1, SMNDC1, SLC9B2, DLG1, CLN5, PAQR8, AEBP2, CYREN, TMEM88, TAF2, CAMLG, PROS1, LHPP, ZCCHC8, NT5C3A, SPATA4, CLCN3, CRIM1, CTBP1, LIMS1, ULK2, PLAA, RAB3IP, SMARCAD1
Column: cddis2013211x6.pdf-142-TST
Caption: Click here for additional data file

Genes (43): LRP5, MED7, CLCN6, SYAP1, MTCL2, TOX2, NAP1L5, NMT2, OR5L2, ABCB10, BTN2A2, SRPK2, CNTN3, ACTR2, CCDC125, EMSY, RAB5IF, ZNF225, PAM, RNF14, ZFP82, KIFC2, ANKRD9, FAM76A, RNF26, DHX40, WARS2, HNRNPK, DMAC1, ASB16, SAPCD1, GGH, WHR1, FANCL, TCF15, CDK9, IVNS1ABP, TRMT5, HERC1, SETDB2, SNX14, SLC39A8, NLRX1
Column: cddis2013211x6.pdf-143-MSH2
Caption: Click here for additional data file

Genes (41): SH3BP1, ZNF764, DSE, TMEM120A, PRPF40B, SMPD4, B3GALT6, DCAF5, APRT, CCDC183, OBSCN, UTP18, SENP2, UBR2, RRP1B, JOSD2, GH1, EIF3I, RTF2, KRTAP2-1, PRPSAP1, DMD, LEMD2, CRTC2, APPL2, HNRNPH3, WDR90, ANGPTL1, CLIC1, POLR1G, CACNA1S, GSTP1, RAD9A, DDX6, ZNF772, ZNF223, TMCO1, TALDO1, SZRD1, TFB2M, SEC24B
Column: cddis2013211x6.pdf-144-PNMA1
Caption: Click here for additional data file

Genes (40): CCND1, MAP3K2, AASDH, CCL26, MTMR4, CD81, CTRL, CCDC25, IL12A, OR10A5, SNX21, RPL15, MTIF3, ANKRD13A, KIF2A, UBTD1, MRPL54, GLYR1, COL9A2, PSME3, DZANK1, MNT, DNASE1L3, MAPRE1, SHISAL1, ZBTB7A, TM9SF4, RRAGB, SNRPB2, GON4L, TCF3, FMC1, CLPX, AZIN1, PTP4A1, TTC27, ANAPC10, CAST, TMED8, RAI2
Column: cddis2013211x6.pdf-145-ENST00000360548
Caption: Click here for additional data file

Genes (46): RBPMS, PICALM, WASHC2C, BAHD1, SCGB3A2, MYO1B, RAN, DHFR, NUDCD1, APEX2, ZNF160, MRM3, ZNF490, TMEM9B, ZDHHC24, C19orf25, ALG13, VDAC2, FRMD6, MARVELD3, ZNF526, ERCC1, NTMT1, SEC16B, ELOC, MDM2, TMEM230, TNNC2, COX6B2, ACD, GTF3C5, IMPDH1, N4BP3, ZNF334, ZSCAN29, ALDH3B1, NAA40, TMEM185A, TSPAN15, ITPK1, WDFY1, ALG1, OCRL, VEZF1, JPT1, DNAJC30
Column: cddis2013211x6.pdf-146-RNF170
Caption: Click here for additional data file

Genes (40): PDHB, RTEL1, GPSM3, AMPD3, EIF3H, FTH1, SLC66A3, PPP4R1, SON, CGRRF1, EIF5, NDUFA9, CTDSPL2, MEAK7, RPL21, PPM1B, FBXO38, RPL13A, TEP1, COX6B1, COQ4, GTF3C4, CWC25, MOSPD3, ZNF250, FAM3A, AHCY, MTMR9, DHRS7, PCED1A, RPL10, AKIRIN2, SLC11A1, SAFB, NR3C1, ZNF398, KRTAP1-3, MBD3, PSIP1, TMEM87A
Column: cddis2013211x6.pdf-147-KIAA1545
Caption: Click here for additional data file

Genes (44): PML, GBE1, ZNF707, EIF2B3, PSMD14, OR10C1, DOLK, ISYNA1, TENT4A, ANAPC15, INTS15, ZNF207, ATP9B, HIVEP3, REXO4, UBB, ACOT9, SDCCAG8, ZSCAN16, NOP56, KLK2, ANXA5, UMPS, TMED10, RPL10, USB1, OAZ1, PGPEP1, MAP2K4, CEP164, TPRG1L, ZSCAN25, NDUFAF3, DERL2, FAN1, ABI2, DELE1, LRRC59, ENTREP3, ZDHHC3, RPS29, C1QBP, CDC7, DEXI
Column: cddis2013211x6.pdf-148-OGG1
Caption: Click here for additional data file

Genes (40): PARP14, GPAA1, GLE1, MYD88, GIGYF2, REEP4, SINHCAF, SCAMP4, BAZ2B, EPG5, AARS1, TUBB4B, ZDHHC18, CCDC137, GART, HNRNPDL, BCL9L, ORM1, PGGHG, GLYR1, ADAM12, FEM1A, CST3, LIMA1, CACNA1H, BCL2, ABCC10, FSCN1, ZNF581, ARL2, GALNS, LTBR, RHOT2, REPIN1, ARF3, SPRY4, RUVBL1, CERS5, PKM, WDR82
Column: cddis2013211x6.pdf-149-PPM1M
Caption: Click here for additional data file

Genes (37): CD68, PTMA, ORAI3, NLRP1, SEMA4C, GDF6, FEZ1, APLP2, DBP, FKBP9, COL7A1, FNDC1, BAIAP2L2, BMERB1, FUT4, MAP3K12, BTN3A1, TBC1D20, USP18, KHNYN, NOC2L, IDS, XRCC6, TUBA1C, USP22, CDK9, SPOCD1, SPATC1L, BNC2, USF2, TIPE3, DBF4, ANKRD28, UBXN6, AP1M1, KHSRP, ARHGAP10
Column: cddis2013211x6.pdf-150-PSMC5
Caption: Click here for additional data file

Genes (41): CHKA, PARP6, SCARF2, ARF1, MRPL10, GPAT4, BSG, ERI1, YWHAE, DVL1, SCN4B, TRMU, TMTC4, ARHGEF11, DIAPH3, NDNF, UTP4, TELO2, OTULINL, CXCL5, SNRPD1, U2AF1, FOSL2, PPP4R3A, TRIM38, PCK1, YRDC, TBC1D3, DGKZ, TULP3, TMEM115, TRAK1, TOM1L1, BRD9, VARS1, VEGFA, RNPS1, TTI1, CSNK1E, MAP3K3, SLC9A1
Column: cddis2013211x6.pdf-151-PRKD2
Caption: Click here for additional data file

Genes (38): BMP1, SIRT3, PPP4C, SPACA9, GET3, AFF1, CA12, PLEKHA4, THBS4, AVL9, NOP14, ST3GAL4, SMARCA4, KMT2A, COG8, VAMP5, DGKZ, MTSS1, MED22, NELFCD, HDAC8, IFI27, STIP1, SLC27A4, FADS1, PYGB, MORC2, ARHGAP35, CADM3, ERLEC1, VEGFA, HLA-C, AGBL5, TAF5L, HADHA, TMEM117, SOCS6, SMC1A
Column: cddis2013211x6.pdf-152-MDM4
Caption: Click here for additional data file

Genes (45): VPS54, USF1, SYMPK, KCNJ8, HIVEP2, PRRT2, COG8, BTG3, SEMA6B, EDC4, CLK2, ACSS2, GREM2, AGAP4, SGF29, ZFP91, DUSP8, LRRC47, ZBTB38, MED24, CCDC80, IRF5, GTF2I, MALL, TSPAN5, C1S, GTF2IRD1, ERC1, NONO, PYCARD, EHMT2, DHX9, SERP1, HPS3, MYCBP, SPOP, APOL1, TRMT44, DLG1, RFFL, SLC7A6, SSR3, CLN3, TBCD, DEAF1
Column: cddis2013211x6.pdf-153-ABCF2
Caption: Click here for additional data file

Genes (41): PRRC1, DERL1, WWP2, PDAP1, FAM47C, SMTN, ARFRP1, DDOST, USP4, ADARB1, FBXL3, ARSB, AQP1, DBF4B, SLURP1, CD86, MAN1B1, SNX5, STAT5B, ECM2, TSPAN9, TTC23, TNPO2, ZNF384, SLC2A8, ANKRD11, SPTSSA, FES, TSPAN4, MIMS1, PGBDF, TADA3, GSTT1, HAUS4, CLCN3, SEC13, PPARG, RAI1, R3HDM2, DMPK, DCBLD1
Column: cddis2013211x6.pdf-154-CIRH1A
Caption: Click here for additional data file

Genes (38): VEZF1, DOHH, STRBP, ELF2, TMED5, TFAM, PSMD3, MRPS30, FRMD6, PUM2, SCPEP1, MT-CO1, NUP98, LARP1, CASP2, COX10, CDC40, AKIRIN2, MELTF, TRIB2, TTC17, MC5R, TMEM64, UBE2I, GTPBP4, CTDP1, C11orf24, ZNF713, PHACTR4, ZNF254, PSMD11, PDS5B, AGPAT3, KLF10, GKAP1, ALG14, PCGF1, NUDT16
Column: cddis2013211x6.pdf-155-C10orf76
Caption: Click here for additional data file

Genes (46): DENND3, TMEM97, EDRF1, HYLS1, LARP6, ARL5A, RAB22A, RETREG2, PRMT2, ARAP3, CDK5RAP3, B4GALT4, UBAP2L, RFK, PHF23, TPX2, MARK3, HERC2, STK11IP, RHBDF1, SAR1A, TMEM101, PLAT, CREB1, MYOF, ARSJ, ANAPC4, IFI27, SGMS1, SETDB2, GSTM4, ACTR1A, KIF13A, RGS12, GOT1, MN1, CCDC25, VPS13D, SIPA1L1, SLC7A7, MRPL41, STIP1, LTBP2, PHIP, TMEM38B, NSFL1C
Column: cddis2013211x6.pdf-156-USP30
Caption: Click here for additional data file

Genes (45): SKI, CHST14, NDUFA10, YBX1, ZNF630, TNS1, ASB7, OTUD1, GMPS, TMEM25, PKM, AKR1C1, GPALPP1, ATN1, ZMYND11, BCL2, PSG6, RING1, TCF25, H4C5, COL11A2, HDAC3, U2SURP, CRKL, TNFRSF11B, APOL2, GTPBP6, PIDD1, OR1F1, NARF, DHX16, RECQL5, KIF9, CDK8, ATG101, FIP1L1, COL16A1, ARIH2, TRIM45, PDLIM7, PGAM5, CYTL1, KCTD17, NUS1, GRPEL2
Column: cddis2013211x6.pdf-157-CLDN12
Caption: Click here for additional data file

Genes (44): SLC17A4, SRP68, ARRDC1, POLRMT, STRN4, RTN4RL1, SNRNP40, RIOK1, CALCOCO2, IER3IP1, BHMT2, ARL6IP5, CTDSP2, CMTM4, DZANK1, TICAM2, EPHB3, MTR, AKT1, CNPY2, PIP4P1, PHF21A, PPT2, PLA2G5, ADARB1, PEX16, TFDP1, ATXN3, LRRC56, CCDC134, SUPT20H, TAFA5, CACYBP, MED9, NUDC, COL6A2, TATDN1, ATP2B4, H2AC4, ELMO2, BPNT2, GNAO1, OSER1, OGA
Column: cddis2013211x6.pdf-158-SMARCA2
Caption: Click here for additional data file

Genes (42): PICK1, MISP, BGN, NUDT21, PANK4, RUVBL1, TERF1, CST6, BTN3A2, KATNB1, LATS2, LUZP1, RGS12, NOS3, ORMDL2, FBXW2, RPS15A, RPS19BP1, TBXA2R, XPO6, IGFLR1, C4B, SLC22A12, HM13, TRAFD1, KAT8, IGFBP3, ATG4B, MYBBP1A, MATN2, EVA1C, ERI3, JADE1, ARMC5, MAGI3, POLR1B, PSG8, RNF41, FAM120AOS, SLC35H1, ITPKB, PHF6
Column: cddis2013211x6.pdf-159-MITF
Caption: Click here for additional data file

Genes (47): DNLZ, DRAM1, RAB10, GREM2, CERS6, TOM1, BAX, TOMM22, VPS11, SC5D, SRPK2, RNF141, NBL1, BTAF1, PTGDR, ABI1, PYY, NFX1, SNRK, LRRFIP2, ACER3, DRAM2, SLC25A5, CCDC93, COX16, GRB14, TMED1, NUFIP2, GFM1, FSCN1, CHRAC1, SMPD4, ZNF33A, INMT, RALGAPB, GCHFR, BCL10, DNAJA4, ARIH2, STX11, DEPDC5, PCM1, DNAJB6, ZRANB3, RAD51AP1, PCF11, ABCC8
Column: cddis2013211x6.pdf-160-FLJ14100
Caption: Click here for additional data file

Genes (49): ZNF543, ADAMTS7, FSTL3, PIM1, KAT2A, PHLDA2, CLEC11A, KLHL12, B4GALT2, WTAP, CHST10, LRPPRC, COG4, ZKSCAN5, SGMS2, GID8, ALDH3B2, KIF13A, KLHL3, ENPP2, VPS35, BORCS6, OR2B2, AUP1, DOCK3, BRME1, TPP1, PCDHGA12, NFIX, PHF20, PANX2, SNX9, PRDX2, JCHAIN, PRPF19, EGFLAM, FARSB, CAVIN1, CSNK2B, MYH9, SLC35E2B, CDRT4, TMEM95, PISD, CCDC126, CFAP418, TMEM208, SPSB2, TENM2
Column: cddis2013211x6.pdf-161-COPS7A
Caption: Click here for additional data file

Genes (41): NFKB2, HNMT, SCUBE3, SRPK1, DDX31, SNX17, TP53RK, ST7L, FEZ1, PTBP2, RRM1, NXPH4, TCF25, MLX, EEF1A1, S100A4, NLRC3, RPL7A, MSL1, HELLS, RPRD1B, F12, ERMAP, TSPAN6, AIFM2, MKRN1, ZNF596, MTMR3, AP2B1, ABL1, UBFD1, SHOX, LZTS2, ASH2L, SCCPDH, DVL3, PELI1, SCMH1, ANKRD7, NOMO1, IMPA1
Column: cddis2013211x6.pdf-162-MORF4L1
Caption: Click here for additional data file

Genes (43): MOGS, RALGAPA1, PRKCA, ARHGDIB, SLC27A5, VPS11, STX1A, RNF112, NDFIP2, CAPNS1, HEMK1, LMF2, ASPH, IRX5, SH2B1, TBL3, BPNT2, ASNSD1, NOL6, PLAGL1, TIA1, MYL9, PHETA2, LY6K, COX11, SMPD4, CYP3A7, SSBP4, EPN1, HEMK2, THRA, SLC35H1, SLC37A4, SLC39A1, KCNMA1, ATXN2L, GNA13, CGAS, PYGB, FADS2, SLC13A2, DRC4, ANKRA2
Column: cddis2013211x6.pdf-163-ENST00000293201
Caption: Click here for additional data file

Genes (40): PCNX2, SH3GLB2, GPT2, ZNF16, TUBG2, ISG20L2, AP3M2, CD36, RGS12, ATP6V1G2, SPTLC2, AKR1A1, UBA52, HBA2, SFXN3, PARP12, LYN, CACNA1A, ZNF143, ELOVL1, CENPT, HLA-B, ADAMTS4, ARMC9, NEK9, RAB35, DPH5, MRPS5, DYNLRB1, NDUFA10, MYO9B, ABCF3, ZNF185, PIAS4, LY6K, ARID1B, CNOT8, NOG, TSN, HNRNPA0
Column: cddis2013211x6.pdf-164-HIST3H2BB
Caption: Click here for additional data file

Genes (42): GHITM, GNB3, USPL1, RDH14, PLPP2, GAPVD1, FBXO38, FAM89A, CTSA, HCN3, SIRT7, POM121, CNOT4, ADRA2A, GPR68, PSEN1, MAPK9, RABL2A, C1D, ZNF326, NFE2L1, COX20, ZNF554, PHF14, ZNF682, UBE3A, RPL23, MAPK6, LRRC73, PARD6G, PPARA, TATDN1, RAE1, FLAD1, CAMK2N2, UBR7, MVK, FZR1, TYK2, PIERCE1, EEF2, RABEPK
Column: cddis2013211x6.pdf-165-PPP1R3C
Caption: Click here for additional data file

Genes (40): CCDC85A, TCEANC2, FTL, KIF11, P4HB, MYG1, PRKN, MAPK15, AVPI1, SMG1, IMMP2L, IMPACT, HNRNPA3, RBM5, PLEKHJ1, ADAMTS14, MORN4, IL10RB, RPS10, ANKRD11, STMN1, CNOT7, CSF2RB, MTERF3, LDLR, PEX11B, PRCP, HEXD, MAP4, BAP1, TRAK1, NOL10, DPH5, NDUFV3, OSGEP, BNIP1, PSEN1, KDM8, TMSB4X, ADCK2
Column: cddis2013211x6.pdf-166-APOC4
Caption: Click here for additional data file

Genes (41): WDR54, NKX2-5, ZNF555, IGF2BP1, TSR3, RREB1, NMNAT1, CDK11B, DOC2A, DUS2, IL7R, PTGDS, NEFL, CMKLR2, CACTIN, MED4, ELP5, IMP4, SUGT1, ING1, LDHA, ANKRD13D, NCOR1, NDUFAF2, CELF1, SMPD4, RNF11, DNTTIP1, APOE, H3-4, ZNF410, MAST1, MLLT1, LCE3A, MRPS14, DES, RASSF9, KLF7, MAGEH1, MAU2, ARMCX5
Column: cddis2013211x6.pdf-167-AW576335
Caption: Click here for additional data file

Genes (46): TPM3, CCNK, UXT, RNF126, NCK2, TAP2, CDK13, CRAMP1, ASMTL, DNPH1, RPL21, C19orf53, C3orf38, GDAP2, CDV3, CYP11A1, IFITM3, GABARAPL2, MTNAP1, TRIM7, NFATC1, PI16, ITGB3, BCKDHA, UBE3C, CLEC4A, FAM86B1, RPL5, IRX2, SECTM1, MSN, RPL29, IFT140, PIGT, PPP6R1, TACO1, POM121, RNF4, SNRPG, KTI12, CNOT7, IL7R, AMPD3, MRPS31, ZNF839, CACTIN
Column: cddis2013211x6.pdf-168-SLC25A26
Caption: Click here for additional data file

Genes (43): RAB24, HDDC3, NUPR1, MSANTD3, LPA, PCBP1, CIART, EVC, SAP130, CAPZA1, SMARCA4, SET, NDUFB2, MANF, ZNF598, GTF3C4, IFT38, FBXL4, SRSF8, TATDN2, SCARF1, RPL7A, SLC12A6, GALNT11, PACSIN3, C1orf56, UBALD1, SAP30L, KCNK4, EID1, ZNF775, SNAP47, FPGS, SNX27, GRB2, CAMKK2, NDUFA2, SLC39A11, LRRC8D, CORT, MTO1, PROSER3, PRPF3
Column: cddis2013211x6.pdf-169-EML1
Caption: Click here for additional data file

Genes (43): CIAO1, VPS25, ABHD14B, TTC1, CSTF2, RPS10, RPS14, ZDHHC4, PARVA, TMEM39A, CHERP, NRBP2, NOTCH2, TRA2B, PMPCA, ZC3H6, NDUFS6, PELP1, SAFB2, ARL6IP4, TRIM25, STK4, PGAP6, ARPC4, NEDD8, MSANTD3, HBD, HNRNPC, RALB, PSMD1, VPS72, MRPL17, GALK2, MTMR12, PIGG, RABL3, PAX4, MRPL37, MAD2L1BP, ZNF101, RPL21, CHRD, AP4B1
Column: cddis2013211x6.pdf-170-RPS10
Caption: Click here for additional data file

Genes (44): TBC1D13, MBD1, FMN2, GRAMD2B, ZNF79, THYN1, GMFB, OAZ1, TMEM131, CINP, RBBP6, PPIA, ERH, HSPA8, HNRNPH1, SDHAF2, NQO2, PSME3IP1, CHMP2A, MRPS7, ACOT9, PPAT, ELAVL1, MRPL24, ZNF576, ZRANB1, AGK, DNAJC16, NELFA, TADA1, EIF4A2, SZT2, ACTR10, TBKBP1, RAC1, SPEN, ST13, CNBP, GPHN, C6orf120, MCL1, ARHGAP1, PFDN5, RTN4IP1
Column: cddis2013211x6.pdf-171-ALG9
Caption: Click here for additional data file

Genes (35): ZNF304, VPS13B, QKI, EPG5, PSG2, CPEB1, NECTIN3, GNL1, API5, SLC25A6, DISC1, SNX2, B4GALT5, DTWD2, BCL2L13, GK5, ATP11A, FAM90A1, ZCCHC17, ZNF2, SLC25A29, RNF168, TSACC, IL3RA, USP25, USP46, WASHC4, SLC44A2, ANG, CRLF1, USP6, SNN, NOL8, GPR180, CIPC
Column: cddis2013211x6.pdf-172-C7orf41
Caption: Click here for additional data file

Genes (39): EMC7, SLC9A6, AP2M1, SOCS4, KIF1C, ALG12, OLIG1, INTS6, DHX57, OR4C15, ASXL1, DEK, UBLCP1, NRBP1, ZNF548, DIDO1, P3H3, ATG2B, FKBP1A, GMPR2, NFKBIB, RRAS2, CCL4, WDHD1, AACS, ADSS2, COQ7, AQR, FGFR1OP2, CIAPIN1, LTBP3, SCYL1, DBNL, PURB, CFL2, TRMT2A, TCF12, CENPV, CSRP1
Column: cddis2013211x6.pdf-173-C14orf79
Caption: Click here for additional data file

Genes (34): MORF4L1, SEC61A1, THRAP3, MYH14, VCPIP1, OSBPL2, STK17A, AIDA, MFNG, ZNF136, CASP7, METTL3, DPCD, OSBPL8, FMN2, MTMR6, PI3, PCK2, PPP4R3B, ZNF251, CDHR2, TAX1BP3, GON4L, ATF6B, SLC39A5, ABHD2, CTBP2, NEK4, ELOA, RBM25, IL33, RBBP5, PGRMC2, URGCP
Column: cddis2013211x6.pdf-174-SLC27A1
Caption: Click here for additional data file

Genes (39): STRN, MAP4K4, ST3GAL5, HMGB1, LSG1, ID1, YWHAZ, MON1B, INKA2, SNX8, TMED7, SIX4, SMPDL3A, S100A5, VPS26B, TTI1, CRELD1, PIK3CD, NPLOC4, ARHGEF3, SLC26A6, GSTM5, ACSS2, UTRN, SNX13, RAPGEF2, COL12A1, TSPYL5, TRMT44, SFXN4, SLC25A11, DLG5, GMCL1, PDE4DIP, KBTBD4, TMTC1, CAPN3, KXD1, SLC4A2
Column: cddis2013211x6.pdf-175-TAF1
Caption: Click here for additional data file

Genes (39): LZIC, OTUD7B, WLS, UBA1, TMEM33, EFHC1, SEMA3D, SRP9, ZC3HC1, PTRH1, INF2, NUDCD3, MICU1, XPNPEP1, TTLL11, MRC1, KDM7A, USP33, VEGFA, PPP6R2, TMEM129, JTB, AVPR2, PDPR, GNAI3, ECHDC2, PRDM15, TAF2, EAPP, TTC13, DENR, ZNF66, KLF6, RTN4RL2, RILP, LONRF1, TRAM1L1, TYW1, TBCD
Column: cddis2013211x6.pdf-176-TNK2
Caption: Click here for additional data file

Genes (45): IFIH1, THADA, ATP5F1E, FOXC2, COX11, PPP6C, ATF4, MIS18BP1, RABGGTA, C11orf52, KCTD11, TEFM, FOXRED1, AGAP4, SLC35E1, SNX13, NUDT1, KRTAP2-4, RAD1, RAB12, TMEM174, ABTB2, EDC3, RMND5B, NPM3, ATRN, SYVN1, PI4KB, KMT2A, PRSS23, DTX3, ATP2A2, RXRB, TSKS, RPL36A, C5orf34, TXNDC11, CEBPA, KIF11, CCR3, SLC5A3, PHF5A, TSLIG1, PPM1D, CEP85L
Column: cddis2013211x6.pdf-177-MVD
Caption: Click here for additional data file

Genes (43): MEGF8, DPY19L3, CRCP, CMTM8, MTHFR, PPP1R15A, ADRA1D, ESM1, TBATA, IRX4, SP100, ZNF469, SLC25A17, MED26, FKRP, POFUT3, ERGIC3, SLC4A7, SLC16A4, NOP10, ZNF211, UBA1, RASSF1, ABCF1, GALNT15, PPM1A, COLEC11, ZC3H11A, CRY2, FAM3A, RBX1, MAU2, FGF7, THOP1, CLDN15, MED22, RASA4, C1orf50, NKX2-3, ZCCHC9, RABL2A, ENSA, MZT2B
Column: cddis2013211x6.pdf-178-AGTR1
Caption: Click here for additional data file

Genes (46): FOXF1, PPIB, SRPRA, SLC61A1, WSB1, RCC1L, PAM, PLG, ATP8B2, SLC9A8, APPL1, ERP44, NEFL, FKBP1A, RPUSD4, ZNF467, WASF2, TTC23, SRGAP2, PCGF2, TXNRD2, HGSNAT, OGDH, FN1, IFI16, AKAP13, MAPKAP1, TUBA3D, DIAPH3, RELCH, IARS1, HHIP, PIGU, HSPA4, YBX1, UBR4, ERCC8, GTF3C1, SETD2, SPIN2B, QTRT1, SHB, EVX1, JADE2, VASH1, PAFAH1B2
Column: cddis2013211x6.pdf-179-LOC646949
Caption: Click here for additional data file

Genes (46): MYO1B, FBXO10, MEF2A, TRIM41, RAB13, E2F2, SH3RF3, TMEM18, GZMM, CERK, ZMIZ2, TMCC1, WBP1L, RNF213, ERBB2, GOLGA2, POPDC2, COMMD3, B9D1, FOSL2, MOCS3, ZNF34, KCTD21, CELA2B, RPL13, CYC1, USP5, CAPN1, MIOX, C11orf58, CHMP1A, PPIE, P3H1, HTR1B, STX1A, MICA, GABPB2, FOXS1, SMPDL3B, CCNY, C1QTNF2, RBM4, SRP68, NR1D1, TRPV1, TKFC
Column: cddis2013211x6.pdf-180-SENP3
Caption: Click here for additional data file

Genes (47): MAP4K5, NECAP2, CDKAL1, HYAL1, DHFR, PNKD, GOLGA2, HEXIM1, GLB1, COG8, GRAMD1A, KLHDC2, TREX2, FLYWCH1, ZMYM3, HEXA, ABHD2, NSMF, GRINA, STOM, PCDHGA8, CEP41, DHX36, TUBGCP3, C22orf15, ABCE1, PABPC1, SRCAP, RNF38, CDK5RAP3, DRD2, STARD3NL, HIVEP1, DTX3L, DPH2, NMRAL1, CPM, EOLA2, NELFB, PNPLA4, RUMY1, CH25H, DND1, GGA2, GIPC1, VPS37D, HDAC10
Column: cddis2013211x6.pdf-181-UBE2G2
Caption: Click here for additional data file

Genes (46): LTAP1, EFEMP2, PHKA2, NR1H2, IRX5, JRK, ARPC5L, RPL6, C2CD4C, DHFR, PIGS, BSG, SLC25A44, GRINA, PTGIS, NEK8, PRDM5, KLHDC3, MAVS, LSS, EHD2, ZNF664, MAPK13, ARHGAP11A, CIITA, RANGAP1, ETS2, MTHFD2, PLEKHB2, RUSF1, IGF2R, SHMT1, KAZALD1, SRA1, DPYSL2, LYNX1, TRIM24, SCARA5, ARHGEF5, MTERF3, ZBTB40, TMEM64, CST5, ZNF830, NMT2, GATAD2A
Column: cddis2013211x6.pdf-182-LGALS4
Caption: Click here for additional data file

Genes (41): AP1B1, ISLR, RPL34, POLR1A, USP18, TAF8, IKBKG, RCL1, HLA-C, PSORS1C2, STRIP1, SEPHS2, RARRES2, ELMO2, IGBP1, UTP20, NADK, GRK6, MYD88, SPINK7, B3GALNT2, GPR108, GTF2H5, CREB3L1, ZMYND15, BAX, PDGFC, TNRC18, C1QTNF2, KIAA0319L, CEACAM19, FH, RPUSD2, ZNF692, PIGG, CC2D1B, IPO7, STAT3, PRG3, PRRC2C, TRERF1
Column: cddis2013211x6.pdf-183-SLC35E1
Caption: Click here for additional data file

Genes (43): FOXD1, LRRN3, GNB1, B9D1, PLEKHM2, RHBDD1, BCAR3, SLC25A12, PAK1, NECTIN2, BCR, KDM2B, PXDN, ORAI1, ARHGAP17, SERPINA3, DEAF1, CNTN2, C2, CORO1A, PYCR1, EEF1A1, TDRD12, TUBA4A, DESI1, GAPVD1, HYOU1, RPL29, CD36, DGKA, EIF4G3, UBQLN1, CNKSR3, STAG3, CHCHD5, ZNF696, XPNPEP1, FAM180A, TTL, CSF1, MAPK11, SUGP1, TUBGCP3
Column: cddis2013211x6.pdf-184-ITGB3
Caption: Click here for additional data file

Genes (46): CEP250, FBLN1, HFE, PDLIM3, CAMK1, ARHGAP31, BCAT1, SHARPIN, TRPV1, TNS1, PABPC4, EGLN1, BCR, MAPKAP1, PPP1R13B, MRPL30, AKAP10, GPRC5B, KREMEN1, MTOR, DCAF11, GRIPAP1, TUT1, MFF, TTC5, PTGIR, ENTPD4, PGS1, DPT, SLC1A4, NAA30, TMEM109, WDFY3, LINGO2, ZFPM1, MYO1E, ZNF408, TPM4, ANAPC7, DIP2A, TRAF3IP2, OAS2, VAC14, OSR2, GALNT4, SP100
Column: cddis2013211x6.pdf-185-VTA1
Caption: Click here for additional data file

Genes (43): SNX1, LRRC28, APH1A, JARID2, ST14, COPS3, AGPAT1, CACNB4, ZNF589, DHX30, XRCC3, SIX5, IGFBP3, RPS3A, TOP3A, MAPK13, CABIN1, CAPS, AKAP1, LAMP1, NOP9, ODC1, CLBA1, EIF4H, PHLDA1, ZDHHC5, BNC2, KEAP1, ACSL5, PLEKHG4, ADGRG1, BBS5, CNN2, GOSR1, ZNF232, NUP50, RPL21, DTNB, NAGS, RIC8A, RUSC1, HNRNPA1, TAS2R31
Column: cddis2013211x6.pdf-186-BM468849
Caption: Click here for additional data file

Genes (48): TRIM11, KCNMB1, IFI44, REPIN1, TAF2, ARRDC2, CLPTM1, MT1M, HNRNPH3, SLAMF1, ANKZF1, PDIA3, KCNK5, MADD, FHOD1, HNRNPL, PHLPP2, ACTC1, SLC25A13, CPEB2, PIEZO1, TM4SF1, LGALS3, SNX17, EXOC3, ZGPAT, ANKRD16, PTPRF, NLGN1, VASH2, CD99L2, MSTO1, SYNJ2BP, CBLB, RHOF, PF4, SGSM3, FCRLB, EIF4A1, MED27, FABP5, FLII, SZRD1, CARD14, GBP2, RTL8A, PSMB5, DLG1
Column: cddis2013211x6.pdf-187-PTOV1
Caption: Click here for additional data file

Genes (42): COMMD2, SH3BP5, IFT172, PDLIM7, CCDC74B, TEAD2, CHMP6, MNAT1, LPCAT3, XKR8, FLAD1, EIF5A2, SCG5, CENPK, SMS, LRRC37A2, DHX30, EHD4, LAT, NAV1, SETMAR, LRRC49, TSEN54, HLA-G, CTBP1, C8orf33, NUBP2, OSBPL3, ITFG2, SH2B2, RBBP5, LGALS7, TEPSIN, MED1, CWC25, GCDH, ARFGAP1, UBALD2, RPS7, EIF4A1, MAPKAPK2, MTA1
Column: cddis2013211x6.pdf-188-MKNK2
Caption: Click here for additional data file

Genes (39): FABP5, TCFL5, KCNH3, NDUFC1, HLA-C, NRN1, HSP90AB1, GTPBP6, COG2, EPOR, POP1, ARHGAP17, MRPL52, C19orf33, GNPAT, PER3, ADAMTS2, SRP9, RNF138, MATN4, SLC25A15, TXLNA, PGA5, CCNQ, TANGO6, PLA2G4B, NDUFA9, LYPD1, SLC61A1, RPS7, SDHA, EBI3, SELENON, ZNF343, ENDOD1, SYNCRIP, PEX11G, STK10, PABPC1
Column: cddis2013211x6.pdf-189-AP3S2
Caption: Click here for additional data file

Genes (45): CTU1, MUTYH, YBX3, OR10H2, IGFBP5, POLR1H, ORAI1, GLIPR2, ARHGEF39, DCTN2, PRDM4, ALG9, TMEM14B, CSNK2A1, CELF4, HERC6, TYK2, HDAC10, PRKAR2A, COA7, ASTL, NDUFS3, SH3BGRL3, RPS2, RANBP3, CCDC51, IFT25, TFE3, ATP2B3, EXOSC10, CIAPIN1, TPM3, OPRD1, ZNF8, SERF1B, VPS26B, ACTR10, CCDC22, RNF4, ZNF609, POLG, PDAP1, RMND5A, ST3GAL2, PLEKHB2
Column: cddis2013211x6.pdf-190-ATP5S
Caption: Click here for additional data file

Genes (37): LIME1, RSL1D1, GDE1, MRPL58, PPP1R9B, RPA3, TIMM13, MRPL28, CASKIN2, CD40, HNRNPC, GHSR, NOC2L, CUEDC1, GMEB1, POFUT4, ZZEF1, PSMA6, NMI, KCNAB2, MRPL45, RHEB, SWSAP1, SNAPIN, SNX24, EDF1, EEF1A1, BRD8, PIAS3, LCE1A, CRTC2, DAZAP2, ABTB1, SURF6, TRIM68, STK36, RAB11B
Column: cddis2013211x6.pdf-191-VWA1
Caption: Click here for additional data file

Genes (42): CSRNP2, RPS10, TINF2, COPZ1, YJU2B, TRIM27, POLL, WDR25, NCLN, ADIPOR2, NOL9, SEC22C, TCP1, PRPF38A, MRPL46, TPRKB, CDC42BPB, RALB, HAMP, C1orf35, RAC1, HEMK1, SAV1, DMAP1, CCNQ, RPLP1, NOC4L, SUN1, TSEN15, UBE2O, SSU72, PHLDA1, PDCD7, WDR77, LYPLA2, AMZ2, HSPA8, LONP2, UBR2, ST13, RPL27, RPL21
Column: cddis2013211x6.pdf-192-WTAP
Caption: Click here for additional data file

Genes (42): PHKG2, EEF1B2, SNRNP70, RRP8, BRF1, RPS10, RPS28, PRKRIP1, FAM8A1, BRK1, MRPL3, PNPO, EIF3K, MAP3K3, NELFE, RPL35, RPL7A, SF3A3, FXN, COA1, TIMM10, PSMA4, EIF3G, TMEM186, SDR16C5, ZNF7, ZFP41, ALKBH4, GTF2E2, YTHDC2, SMIM12, RAB24, RPS26, TBKBP1, C7orf25, SIN3B, GYG1, TANC2, TXLNA, ASB7, SDCCAG8, RTF1
Column: cddis2013211x6.pdf-193-H3F3A
Caption: Click here for additional data file

Genes (46): COIL, CHD1, MBOAT2, EIF3A, ELF1, DIAPH3, TAF5, NFYA, ARHGAP26, PDE4DIP, PDZD8, TNFRSF25, GM2A, RCBTB2, CBX7, NKTR, ZNF823, FMO4, OSTC, SRSF10, HLA-DQB1, CYB5R4, FAM3C, FPR1, WNK1, SAMD9, ULBP2, CCNG1, CMTM3, LMAN1, CEP63, ZMYND12, FUOM, SOX30, BPNT2, PIGN, DST, HOXA4, GOLM2, CDKAL1, CDH3, SERPINA6, ZNF143, LUC7L3, ANKMY2, GATD1
Column: cddis2013211x6.pdf-194-NIPBL
Caption: Click here for additional data file

Genes (39): SLC10A7, PIP5K1C, LEMD3, ZNF182, CRLF3, ZNF300, PPP4R2, SLC25A29, RNF152, PPP1R7, CEP70, TMEM106A, PBRM1, FAM204A, RAB3B, COX11, PIGK, SLC33A1, TBX15, GNPTAB, RBM17, CEP43, HOXC8, PROS1, ZNF407, NFU1, GPALPP1, BRIX1, CDC23, ARNT, TIAM2, ADIPOQ, C6orf62, SLC16A14, THUMPD2, PLEKHA5, MANSC1, EIF5A2, MRPL43
Column: cddis2013211x6.pdf-195-A_24_P307395
Caption: Click here for additional data file

Genes (42): BBS2, AIRE, ATG14, ABCA2, RHBDD2, CDK6, SGK1, FAM43B, YWHAB, SSBP2, CLDN12, MTFR1, SYCP1, HECW2, WBP1, CEMIP2, SLC25A52, LCE1F, CSNK1A1, CNPY2, DRAXIN, MMS22L, CCDC77, MYOM1, PRDM11, PSG3, SCNM1, STT3B, CPOX, ZC3H11A, ABCB10, SLC25A43, SPTLC1, TFAP2E, PALB2, C5orf24, FRG1, KLK9, DLG5, OCEL1, RNF13, UPP1
Column: cddis2013211x6.pdf-196-NUS1
Caption: Click here for additional data file

Genes (45): MEF2B, WASHC3, CDK14, CITED4, UHRF2, NUMB, VPS9D1, TPM2, TMTC1, GDPD5, ZNF365, LZTR1, PHLDA1, CSDE1, RNF114, PLPP4, PIGV, ZNHIT1, CHN1, COL10A1, B4GALNT4, ERCC5, SNURF, FERRY3, TLK2, GTF2H4, UBE2K, VPS45, C5orf24, WBP2, SPIN2B, MUC5AC, ZCRB1, NDUFB3, ARMCX6, MAP4K5, RUFY3, NDUFB1, ZBTB43, PPP2R3C, PEX11B, WHAMM, GPR68, ERLIN1, TMEM59L
Column: cddis2013211x6.pdf-197-ENST00000317571
Caption: Click here for additional data file

Genes (40): FAM131A, POLR3F, CES2, PRKACA, CEP68, ADAT1, PRAC1, SDC4, SLC15A3, FBXW8, ASCL2, POLR2E, NPC1, N4BP2L2, ORM2, KLHL42, DBNL, ZXDA, USP13, LONRF1, NDUFB8, IFI16, GTF3C3, PXN, BOC, BTN3A2, ZCCHC2, BCL2A1, PIP5K1C, EIF1AX, METTL22, ZNF346, SHC1, RHOB, HEXA, DOCK6, DTX3, RFNG, VCP, ADCK1
Column: cddis2013211x6.pdf-198-FNDC3B
Caption: Click here for additional data file

Genes (42): PLXNA1, TREML2, SYNCRIP, AGTRAP, CAMK2D, KIAA2013, FBXO11, SVIL, NUP58, ITGB3BP, HNRNPD, MICAL2, FAM120B, CACYBP, RPS6KA5, HLA-A, USP51, MCM8, GNA12, EN1, MACF1, NFKBIB, ELOB, HNRNPA2B1, CAPRIN1, BAZ1B, POLR3E, AMMECR1, ASB3, GPR12, ADCK2, GLI2, KIAA0513, ADAMTS2, CCDC15, RUFY3, PNPLA8, EIF2S2, GET4, ERO1A, DCAF8, TMEM161A
Column: cddis2013211x6.pdf-199-MMAB
Caption: Click here for additional data file

Genes (40): INTS11, EIF3J, SLC37A1, P2RY6, RNF34, TSPAN5, CYP1A2, DDX41, MTG2, ACTR5, COL1A2, PABPC3, ACAD9, PDE4C, GCN1, CTRL, EPHA4, ST3GAL5, RASSF1, GOT1, SMAD1, RFXANK, SHISA5, CHMP7, EMILIN2, GART, MEF2B, EVA1A, STAT3, ZNFX1, ALDH1B1, IFT27, TPBG, SPATA2, TFF3, SIRT3, HGS, SPATA2L, POU3F4, GPR78
Column: cddis2013211x6.pdf-200-FANCI
Caption: Click here for additional data file

Genes (43): ZNF263, HYAL2, RGS4, RUNX1, ENC1, HSPBAP1, GRB2, PDP1, WWP2, BCR, NCKIPSD, PEX5, POLR3D, CDK12, CA12, GCFC2, PLOD1, FGFR1, MB21D2, ACO2, ATG13, CPT2, AGPAT5, MYRF, ZNF800, USP1, HNRNPA1, SUPT5H, TENT5A, AQP10, FOSL2, NAP1L4, CDC5L, ABCC2, APOM, SNX33, SURF6, DOK4, EHD1, MRPL49, EIF4H, ARF3, MFRP
Column: cddis2013211x6.pdf-201-MTA1
Caption: Click here for additional data file

Genes (41): PHF13, RGS7, RCHY1, CCDC74B, CENPI, MLXIP, DLG3, TEAD3, PABPC1, WTAP, COPA, C1QTNF4, METTL3, HLA-E, RHOV, PCNT, DRC11, MAPKBP1, FCGR2A, STRAP, NABP2, WNT2B, ZSCAN29, CXCL16, STARD5, SPG7, BTN3A3, CBARP, TES, FABP5, ARHGAP1, PLCD1, FGF3, MMS19, SHOX2, MIEF1, PLA2G12A, PACSIN2, HOXB13, MOGS, SYNCRIP
Column: cddis2013211x6.pdf-202-FLJ32214
Caption: Click here for additional data file

Genes (43): ARAP1, ATXN10, NDUFS1, NCOR2, ZFPL1, PPP1CC, LTAP1, RNF114, CDKAL1, DNAJA4, U2AF2, METTL13, CHRNB3, PSPH, SELENOS, SKIC2, LRRC51, ACAD10, RABEP1, DAPK3, AHNAK2, CTSB, CALM3, ASAP3, CEP85, MCM8, LMNA, BET1L, UBL4A, ABHD11, TIAM1, MSH3, AP2A1, DXO, RPS27, CLN8, FGFR1, NOCT, MTPN, DUSP18, SEC24C, MAGED2, CHCHD5
Column: cddis2013211x6.pdf-203-KIAA1787
Caption: Click here for additional data file

Paper: PMC3702285 (part 3 of 6)
